Paper: PMC8044451
Source: Rummagene, which extracts columns of genes from supplementary tables. Genes are given as human symbols even where the study used another organism, and not in the table's order.

Column: Table_2.xlsx-Target_LUAD_results-Mutation_of
Caption: in the muTarget portal. Results show that, in a panel of mutated genes ( **Supplementary Table 2**)  Click here for additional data file
Genes (53): ABCA2, ADNP2, ALS2, ARAP2, ARFGEF1, BMS1, CDH2, CDK12, CHM, CPED1, CRISP2, DLC1, ENAM, ENPP2, ENPP3, ESRRB, EYA4, FCRL3, FLT1, GALNT17, GPR139, GRIK5, IRS1, KIF16B, KIRREL1, KNDC1, LMX1A, LRIT1, MMS22L, NR4A2, OR10A4, OR4C15, PAX4, PCDHA13, PDE3A, PJA1, RALGAPA1, REDIC1, RET, SHOX2, SIGLEC12, SLC6A15, SPAM1, SPTBN2, SRRM2, SULF2, TDRD5, TIE1, TRPV3, UBTFL1, UGT2B17, WDR17, ZNF236

Column: Table_4.xlsx-STRING-node1
Caption: and FLNA/B/C (1), which are known to functionally or physically interact with LIMD1 ( **Supplementary Table 4**)  Click here for additional data file
Genes (14): C1orf105, EGLN1, FLNA, FLNB, FLNC, LATS1, LATS2, LIMD1, NCK1, PDLIM7, PHYHIP, RHOBTB3, SQSTM1, TRAF6

Column: Table_4.xlsx-STRING-node2
Caption: and FLNA/B/C (1), which are known to functionally or physically interact with LIMD1 ( **Supplementary Table 4**)  Click here for additional data file
Genes (10): EGLN1, FLNA, FLNC, LATS2, LIMD1, NCK2, SQSTM1, TRIP6, VHL, ZNF576

Column: Table_4.xlsx-BIOGRID-Official_Symbol_Interactor_A
Caption: and FLNA/B/C (1), which are known to functionally or physically interact with LIMD1 ( **Supplementary Table 4**)  Click here for additional data file
Genes (57): AURKA, BICD1, BICD2, BRCA2, C1orf105, C9orf78, CEP170, CNTROB, DSTN, EGLN1, EGLN3, EHD1, ESR2, FKBP9, GOLGA4, GTF3C4, HIPK3, HNRNPL, IGBP1, LATS1, LATS2, LGALS12, LIMD1, LMO2, LPXN, MAP3K6, NHLRC2, NIN, NINL, ODF2, PDLIM7, PFDN2, PHYHIP, PLCG1, PLEKHA4, PPP2R1A, PPP2R3A, PYGB, RARA, RFPL4B, RHOBTB3, RNF4, SLC27A3, SQSTM1, SSX2IP, STAC, STIL, TEKT3, TRIM35, TRIP6, UBA6, UBR7, VHL, XPO1, ZFYVE1, ZNF576, ZNF843

Column: Table_4.xlsx-BIOGRID-Official_Symbol_Interactor_B
Caption: and FLNA/B/C (1), which are known to functionally or physically interact with LIMD1 ( **Supplementary Table 4**)  Click here for additional data file
Genes (8): APP, EGLN1, EGLN2, EGLN3, LIMD1, RHOBTB3, TRAF6, VHL

Column: Table_4.xlsx-Genecard-Partner_candidate_gene
Caption: and FLNA/B/C (1), which are known to functionally or physically interact with LIMD1 ( **Supplementary Table 4**)  Click here for additional data file
Genes (100): ACTB, ACTG1, AJUBA, AMOT, APC, ARRB2, AXIN1, AXIN2, BIRC2, BIRC3, BTRC, CCDC88A, CCND1, CCND3, CDH1, CHMP2B, CSNK1E, CTNNA1, CTNNA2, CTNNB1, DVL1, DVL2, DVL3, FBXW11, FGF1, FRMD1, FRMD6, FZD1, FZD10, FZD2, FZD3, FZD4, FZD5, FZD6, FZD7, FZD8, FZD9, GLI2, GSK3B, ID1, ITGB2, LATS1, LATS2, LEF1, LLGL1, LMNB1, LYN, MOB1A, MOB1B, MYC, NCK1, NF2, NUP88, NUP98, PAK1, PARD6A, PPP2CA, PPP2CB, PPP2R1A, PPP2R1B, PTK6, RASSF1, RASSF6, ROR1, ROR2, SAV1, SCRIB, SH3KBP1, SMAD7, SNAI2, SPRED1, STK3, TCF7, TCF7L1, TCF7L2, TEAD1, TEAD2, TEAD3, TEAD4, TGFB1, TGFBR1, TGFBR2, TPTEP2-CSNK1E, VCP, WNT1, WNT10A, WNT11, WNT16, WNT2, WNT3, WTIP, WWC1, WWTR1, YAP1, YWHAB, YWHAE, YWHAG, YWHAH, YWHAQ, YWHAZ

Column: Table_3.xlsx-LUAD_LUSC-Gepia2-Gene_Symbol
Caption: that correlate with LIMD1 at the transcriptional level in GEPIA2 and UALCAN portals ( **Supplementary Table 3**)  Click here for additional data file
Genes (93): ABCA3, ADCY6, ADCY7, AFF4, ALDH6A1, AP2A2, ARHGEF12, ARID4A, ARID4B, ARIH2, ARRB1, ASAH1, ATP11A, ATP8A1, ATXN7, BICRAL, BLTP1, BTBD9, CACNA2D2, CALCOCO1, CD302, CELF2, CGNL1, CHD2, CREBRF, DAPK1, DCP1A, DENND1C, DLC1, DPYSL2, EDEM1, ESYT3, FBXO38, FNIP2, FYCO1, GANC, GNAQ, GORASP1, GPD1L, IKZF4, IL6R, IP6K1, ITGA9, KIAA0232, KIAA0319L, KMT2C, MAGI1, MAP3K3, MPHOSPH8, MTHFR, MTUS1, MYO9A, N4BP2L2, NATD1, NICN1, NISCH, NR2C2, PBRM1, PDPK1, PLEKHM3, PRKAR1A, PRKAR2A, PRKCD, PTPN23, PTPRE, RAPGEF2, RBL2, RBM5, RBSN, RHOBTB2, RNF145, RPS6KA2, SACM1L, SEC14L6, SECISBP2, SELENBP1, SETD2, SLAIN1, SNRK, SNX30, TAPT1, TGFBR2, TNS1, TNS2, UNC13B, USP19, UTRN, WDR48, XPC, ZBTB4, ZNF445, ZNF852, ZZEF1

Column: Table_3.xlsx-LUAD-Gepia2-Gene_Symbol
Caption: that correlate with LIMD1 at the transcriptional level in GEPIA2 and UALCAN portals ( **Supplementary Table 3**)  Click here for additional data file
Genes (96): ABCA3, ADCY7, AGO4, ANKFY1, ARHGEF12, ARID4B, ARIH2, ATP11A, ATP8A1, ATXN7, BICRAL, BLTP1, CALCOCO1, CAPN7, CARF, CD302, CELF2, CGNL1, CHD2, CLASP2, CREBRF, DAPK1, DCAF1, DLC1, EDEM1, EPM2AIP1, ESYT3, EZH1, FYCO1, GAPVD1, GNAQ, GORASP1, HERC1, IKZF5, IP6K1, ITGA9, KIDINS220, KIF1C, LARP4B, LNX2, LRRFIP2, MED13L, MPHOSPH8, MTMR10, MTUS1, MYLIP, MYO9A, N4BP2L2, NATD1, NBEAL1, NICN1, NISCH, NR2C2, PAN3, PBRM1, PGS1, PHF2, PLEKHM3, PRKAR1A, PTPN23, PTPRE, RABGAP1, RAD54L2, RBL2, RBM5, RBSN, REV1, RHOBTB2, SACM1L, SECISBP2, SENP7, SETD2, SMC5, SMYD4, SNX1, SNX30, SPIN3, TET2, TNS1, UBP1, UNC13B, USP19, UTRN, VAMP2, VPS39, WDR48, XPC, YTHDC1, ZBTB37, ZBTB4, ZFAND5, ZNF106, ZNF445, ZNF609, ZNF852, ZZEF1

Column: Table_3.xlsx-LUAD-UALCAN-Genes
Caption: that correlate with LIMD1 at the transcriptional level in GEPIA2 and UALCAN portals ( **Supplementary Table 3**)  Click here for additional data file
Genes (1355): A2M, AASS, ABCA1, ABCA3, ABCA8, ABCC4, ABCC6, ABHD17B, ABO, ABTB1, ACADSB, ACCS, ACOX1, ACOX2, ACOXL, ACSL5, ACSS1, ACTR8, ACVR2A, ADAMTS8, ADAMTSL3, ADCY6, ADCY7, ADCY9, ADD1, ADGRD1, ADGRF5, ADH1B, ADHFE1, AFDN, AFF1, AFF3, AFF4, AFTPH, AGAP5, AGO4, AGPAT3, AHCYL1, AHCYL2, AK3, AKAP1, AKAP10, AKAP11, AKAP13, AKAP8, ALAD, ALCAM, ALDH2, ALDH3A2, ALDH5A1, ALDH6A1, AMBRA1, AMIGO1, AMMECR1L, ANGEL2, ANGPT1, ANKAR, ANKFY1, ANKHD1, ANKHD1-EIF4EBP3, ANKRD11, ANKRD29, ANKRD40, ANKRD44, ANKRD50, ANKS6, AOC3, AP1G1, AP2A2, APC, API5, APPBP2, APPL1, AQP3, AQP4, ARAP1, ARAP3, ARFGAP2, ARFGEF3, ARGLU1, ARHGAP19, ARHGAP31, ARHGAP35, ARHGAP44, ARHGEF1, ARHGEF10, ARHGEF11, ARHGEF12, ARHGEF15, ARHGEF17, ARHGEF2, ARID1A, ARID1B, ARID2, ARID4A, ARID4B, ARIH1, ARIH2, ARL8B, ARMH3, ARNT, ARPP19, ARRB1, ASAH1, ASB8, ASH1L, ATAD2B, ATF7, ATG2B, ATOH8, ATP11A, ATP13A4, ATP1B2, ATP2B4, ATP8A1, ATP8B1, ATRN, ATRX, ATXN1L, ATXN2, ATXN7, AUH, B3GNT8, BAG1, BAHCC1, BAHD1, BAIAP2, BAZ2B, BBS1, BCAM, BCAT2, BCLAF1, BCLAF3, BCOR, BDP1, BICRAL, BIRC6, BLTP1, BMAL1, BMF, BMP3, BMPR2, BOD1L1, BORCS7, BPTF, BRD1, BRD10, BRD2, BRD3, BRD8, BROX, BRPF1, BTAF1, BTBD9, BTD, BTG2, BTRC, C12orf76, C1QTNF7, C1orf116, C1orf21, C3orf18, C3orf62, C6orf89, C9orf152, CABLES1, CACFD1, CACNA1D, CACNA2D2, CALCOCO1, CALCOCO2, CAMKK1, CAMSAP2, CAMTA2, CAPN7, CARF, CASD1, CASS4, CASZ1, CAT, CAVIN2, CBR4, CBX7, CCDC174, CCDC186, CCDC66, CCDC93, CCNDBP1, CCNT2, CCSER2, CD302, CD81, CDC14B, CDH5, CDK19, CDKL5, CELF1, CELF2, CELSR1, CENPC, CEP104, CEP120, CEP350, CEP68, CEP70, CERK, CERS2, CERS4, CFAP221, CGGBP1, CGNL1, CHD2, CHD3, CHD9, CIRBP, CISH, CIT, CLASP1, CLASP2, CLCN6, CLEC16A, CLHC1, CLIC6, CLINT1, CLK4, CLN8, CLPX, CNNM3, CNOT6, CNOT6L, CNPPD1, CNST, CNTROB, COL6A6, COQ8A, CPAMD8, CPEB2, CPEB3, CPEB4, CRAMP1, CREBBP, CREBL2, CREBRF, CRELD1, CRK, CRTC1, CRY2, CTC1, CTDSP1, CTDSPL, CTR9, CYBRD1, CYFIP2, CYP20A1, CYP4B1, CYTH2, DAAM2, DAB2IP, DALRD3, DAPK1, DAPK2, DBT, DCAF1, DCAF6, DCAF8, DCP1A, DCTN1, DCTN4, DDX17, DDX3X, DDX46, DDX5, DDX6, DELE1, DENND11, DENND3, DENND4A, DENND4C, DENND6A, DET1, DGKD, DHCR24, DHX30, DIS3L, DLC1, DMTN, DMXL1, DNAAF9, DNAJC27, DOCK1, DOCK9, DOP1A, DPH1, DPY19L3, DPYSL2, DRAM1, DSTN, DSTYK, DUOX1, DUOXA1, DUSP16, DYNC1LI2, DYRK1A, ECHDC2, ECPAS, EDEM1, EDNRB, EDRF1, EEA1, EFCAB14, EFCC1, EGLN2, EIF4B, EIF4E3, EIF4EBP2, EIF4ENIF1, ELAPOR2, ELF2, ELOA, ELP1, EMCN, EMP2, ENGASE, ENTPD4, ENTREP1, EP300, EPAS1, EPB41L4A, EPC1, EPC2, EPG5, EPHX2, EPM2AIP1, EPS8L2, ERBB3, ERCC5, ERCC6, ERCC6L2, ERICH1, ERMAP, ERN1, ESRP2, ESYT3, ETV3, EVI5, EXOC8, EXOSC7, EZH1, FAM117A, FAM117B, FAM13B, FAM161B, FAM168B, FAM184A, FAM193A, FAM219B, FAM53B, FAM8A1, FASN, FASTKD5, FAT4, FBXL3, FBXO21, FBXO25, FBXO38, FBXW11, FBXW2, FBXW4, FCGRT, FCHO2, FCHSD2, FGD6, FHIP1B, FHIP2A, FHL5, FIGNL2, FLRT3, FMNL2, FNBP1L, FNBP4, FNDC3A, FNIP1, FNIP2, FOXA2, FOXO3, FOXP1, FRA10AC1, FRAT1, FXR2, FYCO1, FYRD1, GAB1, GABBR1, GALNT11, GALT, GANC, GAPVD1, GAREM1, GARRE1, GATAD2B, GCC2, GEMIN4, GGA2, GGA3, GGNBP2, GGT7, GID4, GIGYF2, GIPR, GLB1, GLE1, GLYR1, GNAQ, GNG7, GNPTAB, GNRH1, GOLGA4, GOLGA6L10, GOLGA6L9, GOLGA8B, GOLGB1, GORASP1, GPATCH8, GPBP1L1, GPD1L, GPRC5C, GSE1, GSPT1, GTF2I, GTF3C4, GZF1, HAS3, HDAC5, HDHD2, HEATR5B, HECTD1, HECTD4, HECW2, HELZ, HEMK1, HERC1, HIF1AN, HINT3, HIPK3, HMBOX1, HMCN1, HMG20A, HNF1B, HNRNPDL, HNRNPH1, HSD17B11, HSD17B4, HSDL2, HTT, IBA57, ICE2, IFT88, IGIP, IGSF3, IKBKB, IKZF4, IKZF5, IL17RE, IL6R, IL6ST, ING5, INMT, INO80, INO80D, INPP5A, INPP5E, INPP5K, IP6K1, IP6K2, IQSEC1, IRF2BP2, IRX2, IRX3, IRX5, ISCU, ITGA8, ITGA9, ITPKB, ITPR2, ITPR3, ITSN2, JMJD7-PLA2G4B, JMY, KANK1, KANK2, KANSL1, KANSL1L, KANSL3, KAT2B, KAT6B, KAT7, KBTBD7, KCTD18, KCTD7, KDM3B, KDM6B, KIAA0232, KIAA0319L, KIAA0753, KIAA1143, KIAA1671, KIDINS220, KIF16B, KIF1C, KIF27, KIF3A, KLC4, KLF13, KLF15, KLHDC1, KLHDC8B, KLHL11, KLHL20, KLHL24, KLHL8, KMT2A, KMT2C, KMT2E, KNDC1, KRABD2, KRABD5, LAMB2, LARGE1, LARP4B, LCOR, LDB1, LDHD, LENG8, LETMD1, LGSN, LIMCH1, LMBRD1, LMTK1, LNX2, LONRF3, LPP, LRIG1, LRP2BP, LRP6, LRRC27, LRRC37B, LRRFIP1, LRRFIP2, LSS, LTA4H, LUC7L3, LZTFL1, MACF1, MACO1, MADD, MAGI1, MAGI3, MALL, MAMDC2, MAML1, MAML3, MAOA, MAP3K3, MARF1, MARVELD2, MAST3, MAST4, MAT2A, MATR3, MAVS, MBTD1, MCCC1, MDM4, MDN1, MECOM, MED13, MED13L, MEF2A, MEF2D, MEGF6, MEGF9, MERTK, METTL14, METTL16, MFHAS1, MGA, MGRN1, MIA3, MICAL2, MICU3, MIDEAS, MLLT3, MLLT6, MLPH, MLYCD, MNT, MOAP1, MOB1B, MPDZ, MPHOSPH8, MPP7, MRPS25, MRTFB, MS4A2, MSL2, MTARC1, MTERF4, MTHFR, MTMR10, MTMR12, MTMR4, MTMR9, MTR, MTUS1, MTX3, MXD4, MYCBP2, MYLIP, MYO18A, MYO5C, MYO6, MYO9A, MYSM1, MZF1, N4BP2L1, N4BP2L2, NAA16, NAPA, NATD1, NBEA, NBEAL1, NBEAL2, NBPF14, NBPF9, NBR1, NCKIPSD, NCOA2, NCOR1, NCOR2, NDNF, NDST1, NDST2, NEDD4L, NEIL1, NEK4, NEK8, NEK9, NF1, NFAT5, NFATC2IP, NFATC3, NFIX, NFX1, NGLY1, NIBAN1, NICN1, NIPSNAP3B, NISCH, NKIRAS1, NKTR, NKX2-1, NOD1, NOS1AP, NOTCH1, NPHP3, NPNT, NR1D2, NR2C1, NR2C2, NR3C1, NR3C2, NRBP2, NSD1, NUDT13, NUDT16, NUFIP2, NUMB, NUP133, NUTM2D, NXF1, OAZ2, OCLN, OGA, OGT, OPHN1, ORMDL3, OSBPL11, OSBPL1A, OSBPL2, OTUD7B, PABIR1, PACSIN2, PAFAH1B1, PAN2, PAN3, PARD3B, PARM1, PARP16, PARP4, PATJ, PBRM1, PBXIP1, PCDH20, PCM1, PCMTD1, PCMTD2, PCNX1, PCYOX1, PDCD4, PDCD6IP, PDCD7, PDE12, PDIK1L, PDP2, PDPK1, PDPR, PDS5A, PDZD2, PEAK1, PEBP1, PGBD2, PGPEP1, PGS1, PHACTR1, PHC3, PHF2, PHF3, PHIP, PHKB, PI4K2B, PIK3C2A, PIKFYVE, PIP5KL1, PITPNA, PITPNM2, PITPNM3, PJA2, PLA2G4F, PLD2, PLD3, PLEKHH2, PLEKHM3, PLIN5, PLPP3, PLXNA2, PLXNB1, PMM1, PNISR, PNMA2, POGK, POGZ, POLDIP3, POLI, POMT1, PPARA, PPFIBP2, PPIP5K1, PPP1R12B, PPP1R13B, PPP1R26, PPP2CB, PPP2R5A, PPP6C, PPP6R2, PRDM10, PRDM16, PREPL, PRICKLE2, PRICKLE4, PRKAB1, PRKAR1A, PRKAR2A, PRKCD, PRKCE, PRP4K, PRPF38B, PRPF8, PRR12, PRRC2B, PRX, PSD4, PTAR1, PTCH1, PTGR3, PTPDC1, PTPN13, PTPN21, PTPN23, PTPN4, PTPRB, PTPRE, PUM1, PUM2, PWWP2A, PXMP4, QNG1, QRICH1, RAB14, RAB3GAP2, RAB40B, RAB4A, RAB5A, RAB5B, RABGAP1, RAD54L2, RAF1, RALGAPA2, RALGPS1, RANBP2, RAP1GAP, RAPGEF1, RAPGEF2, RAPGEF5, RASEF, RAVER2, RBL2, RBM12B, RBM15B, RBM25, RBM26, RBM33, RBM39, RBM47, RBM5, RBM6, RBMS2, RBPMS, RBSN, RC3H1, RCOR1, RCOR3, RELCH, RERE, REST, REV1, REV3L, RFTN1, RFX1, RFXAP, RGL2, RGPD3, RGPD4, RGS12, RHOBTB2, RNF111, RNF123, RNF145, RNF146, RNF169, RNF180, RNF20, RNF38, RNF44, RNPC3, ROBO2, RORA, RORC, RPH3AL, RPRD2, RPS6KA2, RREB1, RSAD1, RSBN1, RSRC2, RTF1, RTL10, RTL5, RTL6, RTN4RL1, RUFY2, RUFY3, RXRA, RXRB, SACM1L, SAFB2, SAP30L, SARAF, SARM1, SASH1, SATB1, SCAF11, SCAF8, SCAI, SCAP, SCAPER, SCARA3, SCARF1, SCN4B, SCN7A, SCNN1A, SCYL3, SDCCAG8, SDE2, SEC14L4, SEC22C, SEC24B, SEC24C, SEC31B, SECISBP2, SECISBP2L, SELENBP1, SEMA4A, SENP6, SENP7, SEPSECS, SERINC1, SERINC5, SESTD1, SETD1B, SETD2, SETD5, SETDB2, SETX, SF3A1, SF3B1, SFTPB, SGSH, SGSM2, SH3BGRL2, SH3BP5, SH3RF1, SHANK2, SHANK3, SHE, SHPRH, SHROOM3, SHROOM4, SIDT2, SIN3A, SIRT1, SKIC3, SLAIN1, SLC11A2, SLC12A6, SLC16A5, SLC22A15, SLC22A3, SLC22A5, SLC24A1, SLC25A20, SLC25A36, SLC25A38, SLC25A42, SLC26A11, SLC26A9, SLC34A2, SLC35E2B, SLC41A1, SLC43A2, SLC44A4, SLC46A1, SLC48A1, SLC6A6, SLC9A8, SLF2, SLFNL1, SLIT2, SLTM, SLU7, SMAD4, SMAD5, SMARCA5, SMC5, SMCR8, SMG1, SMG6, SMYD4, SNED1, SNN, SNRK, SNTB2, SNX1, SNX25, SNX29, SNX30, SNX33, SOCS7, SON, SORBS1, SORBS2, SOS1, SOX13, SP1, SP2, SPAG9, SPATA13, SPECC1L, SPEN, SPG11, SPIN1, SPIN3, SPTLC2, SRCAP, SREBF2, SREK1, SRRM2, SRSF11, SRSF5, SRSF6, ST3GAL5, ST6GALNAC4, ST6GALNAC6, STAM2, STAT3, STAT5B, STAT6, STIMATE, STOM, STRIP1, STT3B, STX17, STX6, STXBP1, SUCLG2, SUOX, SUPT20H, SUPT6H, SWAP70, SWT1, SYNE1, SYNJ2BP, SYT15, TAB3, TADA2B, TAF1, TANC1, TAPT1, TASOR, TATDN2, TBC1D12, TBC1D14, TBC1D17, TBC1D2, TBC1D20, TBC1D5, TBCEL, TBCK, TBX2, TBX4, TBX5, TCF20, TCF21, TCF7L2, TCIM, TCP11L2, TCTA, TDRD3, TDRP, TENT2, TENT4B, TET2, TEX2, TFAP2E, TFCP2L1, TFEB, TGFBR2, TGOLN2, THAP9, THRAP3, THUMPD1, TIMM10B, TJP1, TJP2, TLE4, TLR5, TMEM115, TMEM125, TMEM163, TMEM170B, TMEM181, TMEM245, TMEM41B, TMEM43, TMEM63A, TMEM63B, TMEM80, TMEM87A, TMEM91, TMF1, TMPPE, TMPRSS2, TMTC2, TNFSF15, TNKS, TNKS2, TNRC6A, TNRC6C, TNS1, TNS2, TOB2, TOGARAM1, TOM1L2, TOP2B, TOR1AIP2, TPP2, TPR, TRAF6, TRAK1, TRAK2, TRANK1, TRAPPC10, TRAPPC11, TRIM13, TRIM2, TRIM23, TRIM32, TRIM33, TRIM35, TRIM39, TRIM5, TRIM52, TRIM66, TRMO, TRMT10B, TRPM7, TSC1, TSPYL1, TSSK3, TSSK4, TSTD2, TTBK2, TTC13, TTC14, TTC17, TTC19, TTC28, TTC31, TTLL11, TUBGCP6, TULP4, TUT7, TXLNG, TXNDC11, UBAP1, UBL3, UBN2, UBP1, UBR1, UBR3, UBTD1, UBXN2B, ULK2, UNC13B, UNKL, UPF1, UPF2, UPF3A, USF3, USP12, USP13, USP19, USP22, USP24, USP30, USP34, USP4, USP47, USP48, USP53, USP54, USP8, USPL1, UTP14C, UTP3, UTRN, VAMP2, VEGFD, VHL, VIPR1, VPS13A, VPS13B, VPS13C, VPS13D, VPS36, VPS39, VPS53, VWA2, VWA8, VWF, WASHC2C, WDFY3, WDR11, WDR19, WDR26, WDR31, WDR37, WDR47, WDR48, WDR6, WDR81, WDR82, WDTC1, WHAMM, WNK1, WWC1, WWC2, WWC3, WWP2, XPA, XPC, XPO4, YLPM1, YOD1, YTHDC1, YTHDC2, ZBED3, ZBED5, ZBTB1, ZBTB11, ZBTB22, ZBTB3, ZBTB34, ZBTB37, ZBTB4, ZBTB40, ZBTB42, ZBTB43, ZBTB44, ZBTB5, ZC3H11A, ZC3H13, ZC3H4, ZC3H6, ZC3H7A, ZC3H7B, ZCCHC14, ZCCHC2, ZCWPW2, ZDHHC16, ZDHHC17, ZDHHC2, ZDHHC21, ZDHHC3, ZER1, ZFAND5, ZFC3H1, ZFHX3, ZFP14, ZFP2, ZFP28, ZFP3, ZFTA, ZFX, ZFYVE16, ZFYVE26, ZKSCAN3, ZKSCAN8, ZMIZ1, ZMYM2, ZMYND11, ZMYND15, ZNF106, ZNF112, ZNF141, ZNF154, ZNF160, ZNF169, ZNF17, ZNF175, ZNF19, ZNF197, ZNF211, ZNF214, ZNF217, ZNF224, ZNF23, ZNF234, ZNF236, ZNF248, ZNF25, ZNF250, ZNF254, ZNF264, ZNF280D, ZNF304, ZNF320, ZNF337, ZNF33A, ZNF33B, ZNF354B, ZNF354C, ZNF366, ZNF37A, ZNF395, ZNF397, ZNF407, ZNF41, ZNF417, ZNF439, ZNF44, ZNF441, ZNF444, ZNF445, ZNF490, ZNF491, ZNF493, ZNF500, ZNF510, ZNF512, ZNF514, ZNF516, ZNF518A, ZNF543, ZNF546, ZNF548, ZNF554, ZNF564, ZNF573, ZNF587, ZNF589, ZNF592, ZNF594, ZNF596, ZNF609, ZNF618, ZNF619, ZNF620, ZNF621, ZNF638, ZNF641, ZNF652, ZNF654, ZNF658, ZNF662, ZNF664, ZNF678, ZNF704, ZNF710, ZNF717, ZNF721, ZNF740, ZNF75D, ZNF76, ZNF763, ZNF766, ZNF776, ZNF778, ZNF780A, ZNF780B, ZNF782, ZNF785, ZNF791, ZNF808, ZNF836, ZNF844, ZRANB1, ZRANB2, ZSCAN22, ZSCAN29, ZSCAN32, ZSWIM8, ZXDA, ZXDB, ZXDC, ZZEF1

Column: Table_3.xlsx-LUSC-Gepia2-Gene_Symbol
Caption: that correlate with LIMD1 at the transcriptional level in GEPIA2 and UALCAN portals ( **Supplementary Table 3**)  Click here for additional data file
Genes (94): ABL1, AFF4, ANKRD28, ANKRD52, APPL1, ARIH2, ASXL2, ATXN7, BAZ2A, CREBBP, CRTC3, DCAF1, DCP1A, DDX46, DDX5, DENND4C, DHX30, EAF1, FAM13B, FKBP15, FYCO1, GAPVD1, GCC2, GIT2, GPATCH8, HEATR5B, IKZF4, IP6K1, KANSL3, KIDINS220, KLHL11, KMT2A, KMT2C, MAML1, MAP3K3, MGA, MTR, MYO9A, NCOA1, NEK4, NR2C2, PBRM1, PDE12, PKD2, PPP1R12A, PRDM10, PRRC2B, PTPN23, QRICH1, RAD54L2, RAPGEF1, RAPGEF2, RBM12, RBSN, RFX1, ROCK2, SACM1L, SCAP, SECISBP2L, SETD1B, SETD2, SETD5, SF1, SMARCC1, SMARCC2, SNRK, SNX30, SP1, SP2, STAT5B, STX17, SYNRG, TAF1, TBC1D5, TMF1, TNS1, TRAK1, TRIM25, UBP1, USP19, UTRN, VHL, WDR48, WDR82, XPC, ZC3H4, ZNF106, ZNF445, ZNF592, ZNF619, ZNF740, ZNF852, ZSCAN29, ZZEF1

Column: Table_3.xlsx-LUSC-UALCAN-Genes
Caption: that correlate with LIMD1 at the transcriptional level in GEPIA2 and UALCAN portals ( **Supplementary Table 3**)  Click here for additional data file
Genes (60): ACE, AKAP13, APPL1, ARHGAP44, ARHGEF15, ARIH2, ATP8A1, ATXN7, BTBD9, DCAF1, DCP1A, DHX30, FAM13B, FYCO1, GCC2, HERC1, IKZF4, IP6K1, KIAA1143, LRRK2, MAP3K3, NICN1, NR2C2, PBRM1, PTPN23, QRICH1, RAD54L2, RAPGEF1, RAPGEF2, RAPGEF6, RBSN, RNF123, SACM1L, SCAP, SECISBP2L, SETD2, SETX, SNRK, SNX25, SNX30, STARD8, STAT5B, SYNE1, SYT15, TBC1D5, TMF1, TNS1, TNS2, USP19, UTRN, VHL, VPS13C, VWF, XPC, ZDHHC3, ZNF106, ZNF197, ZNF445, ZNF621, ZZEF1
